Source: Rummagene, which extracts columns of genes from supplementary tables. Genes are given as human symbols even where the study used another organism, and not in the table's order.

Genes (25): INTS14, LYST, CHGA, RBSN, IRAK2, DENND1A, GTF2IRD1, TTBK1, PNOC, ASPM, IFT122, AP5M1, DCBLD2, C8B, LRPPRC, TMEM177, THADA, CIB1, VCPIP1, NHLRC2, PCSK6, DNAH7, RUBCNL, TMEM200C, PTK2B
Column: 12711_2018_390_MOESM6_ESM.xlsx-TableS1-Unnamed_17
Caption: We found 2**6**  Additional file 6: Table S1. High-frequency deleterious variation in the WA line. Table S2. High-frequency deleterious variation in the WD line. Table S3. High-frequency deleterious variation in the W1 line

Genes (65): WBP4, ABCB6, HRH1, C5, SH3BP1, HYAL1, COG2, ZNF410, MTHFSD, CAMKK1, MAVS, PAM16, URB2, ATP8B3, NBN, TXNDC15, PRKDC, FDFT1, ZNF512, MICAL1, DUSP28, TET2, CARMIL2, LAMC1, XBP1, USP2, LARS2, MAP7D2, EIF4E2, PIGX, AP3S2, RPH3A, METTL8, STX8, SH2B2, LYST, FBRSL1, DYNLT1, FYCO1, TMEM64, TEAD3, LRP2, PKHD1, ASXL3, HIRA, CACNA1S, PCBD2, UPF3A, FRAS1, NCOR1, NMRAL1, DUS3L, WNT2, DGLUCY, RIC3, LHFPL5, LPAR6, PDGFA, BIRC5, PMS2, MPZL1, EOMES, EIF2AK1, LIMK2, FASTKD1
Column: 12711_2018_390_MOESM6_ESM.xlsx-TableS2-Unnamed_17

Genes (26): CSPG4, TAAR1, INF2, CGNL1, NRAP, PGCKA1, BNIP2, OPTN, AHCYL1, MLIP, SETX, NOLC1, FRAS1, VWA1, FRMPD4, ZNF236, DHX8, IDH2, MCM10, SUSD2, IL16, CWH43, SGSM1, CA12, WNK2, DSG2
Column: 12711_2018_390_MOESM6_ESM.xlsx-TableS3-Unnamed_17

Genes (131): NEK7, CDK5RAP2, TANK, XYLT1, CD44, INPP5A, KMT2A, RIC8B, BRD7, MADD, AMBP, DCLK1, LIG3, USP36, CHL1, DDR2, CENPC, KNTC1, PAK1IP1, SLC35A1, LRP2, ACTR8, FSCN1, INTS6, DARS2, BCHE, ALS2, NCOA3, DMD, FAT4, PLCB4, PASK, GMNN, GPSM2, ARHGAP1, MERTK, POLR1B, PREX1, TFRC, SIM2, KMT2E, NES, PI4KA, SULF1, NCOR1, TELO2, COQ7, APAF1, OFD1, PRKDC, WWP2, ITGA3, FLT4, CHTF18, SCRIB, POLD3, NPHS2, BRCA1, WLS, PKHD1, GTF2A1, NPAT, LTN1, SLC8A1, TIFA, AMBRA1, MRPL47, SPTB, NCOA6, TTC8, SLC24A4, HP1BP3, TPX2, SPTLC2, KIF7, TEC, ERN1, TMPRSS6, ZNF207, SLX4, ATP6V1B2, PIGM, PCNT, PKD1, TNIP1, DEPDC5, IRF8, PREP, DDX20, FANCM, NFE2L1, UNC45B, CHM, AKAP9, TRIO, FAT1, PKDCC, PPRC1, AK7, EOMES, ARID3B, WRN, NHLRC2, COL3A1, SLC2A9, SOCS3, POLDIP2, SUFU, ITGB4, COL17A1, DLL1, CITED2, RHOT1, AQP1, FRAS1, CCDC39, ADAMTS2, MFN1, WDR3, CTNNA1, BYSL, VIPR1, ALB, EGF, SH2D3C, PTPRF, COQ6, SNRK, SLC7A10, HECTD1, EPHA4
Column: 12711_2018_390_MOESM4_ESM.xlsx-TableS1-Unnamed_18
Caption: five splice acceptor, eight splice donor, and 121 deleterious missense variants (see Additional file **4**)  Additional file 4: Table S1. Candidate EL variants

Genes (320): PLA2G6, DIS3, NECTIN3, HHAT, PDZK1, XDH, C4orf33, GNA12, P2RX7, ACSF2, PBLD, MCUB, HEMK1, H3-3B, ESRRG, YIPF7, EME1, NID2, CEP162, MYO1G, TSLIG3A, ARMH4, PRKAG3, PROSER2, FKBP10, POP1, EEPD1, HHLA1, EBF3, PPP2R5C, TVP23A, INSYN2B, MSH2, CCT4, SART3, TLE3, RPAP1, UPF3B, STARD8, MYH7B, ITGB3BP, KCNRG, TMEM255A, SERPINI1, SLU7, ARID5B, COL27A1, OPA1, FCSK, GLO1, FGFR1, GTPBP6, SEMA3A, ENPEP, DNAH10, ATAD2, AFG3L2, SPG11, PTPN7, ENOPH1, BBX, SCAPER, PHIP, TG, NFKB2, CTNNA1, IQSEC1, SATB1, ZNFX1, GLT1D1, HDAC10, MYLK2, TADA1, P2RY2, SKAP1, GGA2, TBL2, PLEKHM2, CD79B, TTF2, PPIF, OTUD7A, TPX2, GCLM, VPS35, MPRIP, DAG1, AP1B1, FAM217B, EXTL1, MIEN1, SMAD1, EPAS1, D2HGDH, MAPK15, ARNT2, CUZD1, FAT2, TERF1, INTS11, JCAD, SH3RF1, ACSBG2, MOB3C, SIX2, NAF1, STIL, FAS, FOXI1, CTSH, CRACDL, ASPM, PTPRE, MDM2, TMEM266, WDR48, GTF3C2, FKBP7, LIMS2, LUC7L, GSN, IPMK, RASAL1, ZFYVE26, ERLEC1, C2CD3, TICRR, GAS6, DTX2, DNAJC13, TEC, NUP153, XRCC5, MAN1C1, MYLK3, KATNIP, PEAK1, CALHM2, RSF1, CEP97, RILP, MRTFB, SEC24D, SLC6A17, FBXO42, LY75, SUGP2, CELSR1, PLK4, FASTK, WDR6, GALNT15, GPSM2, TACC3, AFDN, UAP1, EVC2, ALAS1, NLRX1, CCPG1, TXLNB, MBNL3, PARP4, TNIP3, RCC1, OBSCN, USP15, MITD1, PREX1, CLUH, GATA6, PALB2, LRRC34, DOK7, MMRN1, C1QTNF12, PAPLN, CTNS, TMEM63A, SMG7, TAGAP, CFDP1, NOL7, NRK, ARHGAP29, PDHB, PACSIN3, SLC19A1, NCOR2, FANCA, CCDC88A, MARK1, ABCC2, CTRC, CEL, ATR, PTPRF, MYRF, MIEF2, CENPF, NR2F6, EARS2, AKAP9, BCS1L, MYCBPAP, PAQR3, KIAA0586, IDE, NSUN4, THRAP3, PTPRJ, NEK1, GNPTAB, PUF60, NOLC1, CDHR2, PRKDC, CKAP2, PBRM1, MPHOSPH9, NDUFB3, HYDIN, USP53, EMILIN2, CCDC88C, CEP43, RAB3GAP2, VPS33B, WDCP, CCDC18, ARHGEF4, ABCC1, GATA5, APBB1IP, TLR3, MYH9, ZBTB33, TFCP2L1, BOD1L1, TSHR, TMIGD1, PLA2R1, OLFM4, LRRCC1, CTSA, IQCK, METTL22, DYNC1H1, PSMC6, RTKN2, RIBC2, ACTG2, ESD, STK36, CTC1, CEP135, SLC11A1, CCDC93, ROPN1L, MRPS31, DLEC1, WDR17, SPMIP4, TRANK1, ALDH4A1, TMC5, PLTP, CPAMD8, NIN, LYST, AP4B1, MED12L, GLCCI1, EVA1B, CEP89, DOT1L, PMEPA1, TNRC18, VMA12, CEP164, RUNX1T1, FBXO38, RAD18, PREX2, RAI1, PNKD, IKBKE, TDO2, IFNAR2, DUSP28, POU2AF1, SLC4A11, FANCB, MYO9B, CPE, RIF1, RWDD1, GDPD2, PPP1R12A, CHRNA5, HSPA2, CD93, KCNN3, CAMK2A, UBAC2, TCTN1, CBX4, ZNF438, STAU1, KLHL18, NFKB1, ACVR1B, SH2D4A, TXNRD1, KLHL17, DRG2, NOL8, FAM149A, ZFAND1, FIRRM
Column: 12711_2018_390_MOESM5_ESM.xlsx-TableS1-Unnamed_18
Caption: 90% in the three white layer lines (WA, WD, and W1) (see Additional file **5**)  Additional file 5: Table S1. Evolutionary-intolerant fixed variants (AF > 90%). Table S2. DAVID gene-set enrichment analysis for evolutionary-intolerant fixed variation. Table S3. Evolutionary-intolerant variants predicted to have a severe impact on the protein (PROVEAN score <= -5). Table S4. Fixed evolutionary-intolerant variants in selective sweep regions

Genes (30): SEC24D, PEAK1, USP53, TG, MMRN1, TICRR, WDCP, MIEN1, PLA2R1, TMEM266, TSHR, CRACDL, SH3RF1, NIN, PTPRF, NOL7, P2RY2, MYH7B, PRKDC, LIMS2, LYST, TTF2, C2CD3, TLE3, CKAP2, RIBC2, NID2, MYCBPAP, CEP162, LY75
Column: 12711_2018_390_MOESM5_ESM.xlsx-TableS3-Unnamed_18

Genes (27): CPE, BOD1L1, CCDC93, USP53, FAM217B, OBSCN, YIPF7, CFDP1, GLO1, VMA12, FOXI1, FBXO38, SEC24D, AP1B1, HHLA1, GLCCI1, PREX1, INSYN2B, CEP43, STAU1, RUNX1T1, HYDIN, CTNS, RASAL1, ZNFX1, TSHR, PSMC6
Column: 12711_2018_390_MOESM5_ESM.xlsx-TableS4-Table_S4_Fixed_evolutionary_intolerant_variants_selective_sweep_regions; 12711_2018_390_MOESM5_ESM.xlsx-TableS4-Unnamed_6

Paper: PMC5902831
